Gene lists read by software from the paper's tables and supplementary files (Rummagene). Names were converted to human gene symbols, whatever the organism studied; row order is not kept.

Genes (103): TMEM41B, UBE4A, R3HDM2, PDP2, ACTR1A, ZNF257, BLTP3B, SIX1, EPG5, P4HB, NDFIP2, FUT1, RESF1, TRIM65, ZFP82, YY2, PTCHD4, SCO1, HAS3, AGPAT5, PHF8, ATXN3L, TLL2, MACF1, DARS2, PXMP4, MOCS3, TUBD1, MRPL58, SNX8, SRP9, AVL9, CORO1C, QSER1, IGBP1, PDPN, NR2E1, LAMTOR3, KLHL23, NPHP3, TOMM5, PDGFA, KIAA1143, CAMKV, SEC63, NCBP3, TXNIP, LEAP2, ZYG11B, ASH1L, MTAP, ZFP62, KLHL15, HOOK3, HEPHL1, ZNF148, SAP30L, HAUS3, LMBRD2, CRTC3, VMAC, ALG14, MSANTD4, NOM1, RNF152, PTGER3, KRAS, CAMK2N1, TRPC4AP, POPDC1, ZNF772, CDK1, SLC47A1, LRP6, GRWD1, ZNF699, NUFIP2, ULBP3, ACAP2, TP53RK, SIGLEC9, KCNB1, C8A, TBL2, RBM8A, REEP5, CYP20A1, C5orf15, CEP55, MYLIP, CBX5, ZNF582, ABHD2, NUP98, ROBO2, WDR26, FEM1B, ABCC9, DIP2A, SRFBP1, MVK, EEF2, DHX40
Column: Table3.XLSX-search_result-Unnamed_4
Caption: Click here for additional data file

Paper: PMC9941156
